Paper: PMC6945659
Gene lists read by software from the paper's tables and supplementary files (Rummagene). Names were converted to human gene symbols, whatever the organism studied; row order is not kept.

Column: 13287_2019_Article_1496.nxml--Antibodies_isotype_controls
Caption: (v/v) Trypsin-EDTA (Thermo Fisher Scientific) and evaluated for cell surface expression of CD73, CD90, CD**1**  Antibodies and Ig controls used for cell surface characterizationCD90CD73CD105CD45CD14CD19CD34CD120aCD120bCD119HLA IIHLA ICD3CD4CD25CD27CD127CD45RAMouse IgG1 /IgG2aMouse IgG1, κMouse IgG2a
Genes (12): CD14, CD19, CD27, CD34, CD4, IFNGR1, IL7R, NT5E, PTPRC, THY1, TNFRSF1A, TNFRSF1B
